Paper: PMC3588155
Source: Rummagene, which extracts columns of genes from supplementary tables. Genes are given as human symbols even where the study used another organism, and not in the table's order.

Column: path0229-0441.nxml--Molecular_alteration
Caption: TP53 and 18q near SMAD4. A summary of the molecular findings is shown in **Table 2**  Overall frequencies of the molecular alterations analysedCINMSIKRASBRAFNRASPIK3CATP53FBXW7 (CDC4)5q LOH18q LOH17p LOH
Genes (6): TP53 BRAF NRAS PIK3CA PDXP KRAS

Column: path0229-0441-TableS1.xlsx-Sheet1-Supplementary_Table_2; path0229-0441-TableS2.xlsx-Sheet1-Supplementary_Table_3
Caption: Summary of associations between molecular and clinico-pathological data
Genes (7): BRAF TP53 PDXP PIK3CA NRAS KRAS FBXW7
